Paper: PMC12631925
Gene lists read by software from the paper's tables and supplementary files (Rummagene). Names were converted to human gene symbols, whatever the organism studied; row order is not kept.

Column: ADVS-12-e12305-s001.docx-3-Name
Genes (17): CD36 EPG5 MT-CO2 MERTK PPARGC1A TRIM49 ITGA5 TLR4 ITGB5 MINDY3 TLR6 SCARB2 PTK2 NR2E3 CD81 SCARB1 OTX2

Column: ADVS-12-e12305-s001.docx-5-Antibody
Genes (7): CD36 GAPDH MAP1LC3B TRIM49 ULK1 OTX2 SQSTM1
